Gene lists read by software from the paper's tables and supplementary files (Rummagene). Names were converted to human gene symbols, whatever the organism studied; row order is not kept.

Genes (2277): STK36, HS3ST1, RPGRIP1L, ZNF585B, STON2, COG3, SYCE2, ARHGEF37, INTS9, PRIMPOL, KRT20, MAMSTR, NUDT9, TBC1D3L, ERH, SCLT1, IP6K2, TFAP4, GGT7, PLCE1, SRCIN1, NCOA5, CFDP1, DENND4A, SRP54, FKBP3, CAAP1, CDC42EP5, PIK3C2A, POC1A, TYRO3, CDC37L1, PRKCZ, MSANTD2, RNF41, LIAT1, TFB1M, LYRM1, PMM1, MAT2B, DSG2, BMS1, GTF2E1, LRRC73, MAN2A1, SMYD4, FAM174A, FSAF1, RB1, PTCD2, HSPA4, RALBP1, EIF2B4, ISG20L2, PLCD1, GPR180, BBOF1, SH3D19, CAD, KANSL1L, TRIM5, NCAPG, GPX2, KRABD3, GADD45GIP1, RWDD2B, TMEM161A, FOXK2, SETX, NUP153, KPNA6, TCEANC2, TMEM138, MDH1, ZNF572, GMNN, TNPO1, SLC25A30, THTPA, ELAVL1, PCED1A, UBB, FNBP1L, PLEKHS1, CEP128, ATP1B1, PLGRKT, DTX1, TAF4, TEDC1, CRIP1, COX16, POMK, TMEM175, ZC3H14, EPS8, DDX10, ZDHHC20, DIXDC1, TIMMDC1, NUP35, HTRA2, EFCAB11, NRBP1, ANK3, ATRIP, CUX1, BCL2L13, TTC12, CREB3L1, EHBP1, WDCP, FUT8, RPAP1, PHAX, ECT2, ZNF12, ARFGEF2, ATP2C2, VSNL1, GARRE1, CUL7, SOAT1, ENTPD2, IFT81, LTBP4, ELL3, RAD52, DSC2, SYDE2, IFT38, C2orf81, PXK, MAD1L1, PHF21A, NMD3, RHBDF2, TMEM42, RNF145, ATP2B1, YAE1, GULP1, BTBD3, USP37, TFF1, SLC19A2, MSH3, FPGT, MAOA, LRRC56, ARID1A, TACC3, SELL, KLHDC10, EXOC5, KDM4B, TDP1, C11orf98, AIRIM, TBCCD1, EBPL, ACOT8, ZNF343, FER, TM7SF2, NANS, ZBTB21, CAPN8, TM2D3, HNRNPH3, VRK3, TWSG1, SREBF2, SLCO4A1, HMGB3, POF1B, NDUFB1, POLR1H, SERPINB1, PRR15L, TUBB, SUCLA2, PSMG1, USP12, MAEA, TMEM35B, RO60, BFSP1, RIOK2, FAM229B, DPF2, SHARPIN, ZFYVE21, ETHE1, FDX2, DDAH2, BBS12, WNT8B, ID3, PELI1, NAT14, ZNF550, SPDEF, XRN2, ERCC2, ARSJ, WDSUB1, WDR3, DDX19A, CCM2, ZNF93, TTPAL, TRAPPC12, SPRR1A, PRKACA, ATG10, TMEM254, RBBP5, TRIM7, ANKS1A, CDK8, TRIM59, PPFIBP1, TCTN1, ZNF250, VPS45, IPO9, ZFP1, ZNF91, TSC22D1, RAB11FIP3, ZNF766, PAX9, NCOA3, CCS, OCIAD1, ELAPOR2, ZBED8, BOLA1, F5, NVL, SP4, DHFR, DOK7, TMEM14A, PLSCR3, PAIP2, THAP11, DHRS4, GOLPH3L, INPP1, KDM1A, SLC44A3, TBC1D24, ZMYM3, USP33, PSRC1, APPBP2, SUCLG2, HAS3, KLHL28, ZNF724, TRMT5, STK33, DDX1, PLEKHG4, USP28, TAOK2, NELFA, ATP6V1D, BDP1, ZNF501, SHROOM1, MTNAP1, RRP7A, NAPB, RANBP1, FRMD5, INTS8, HACD2, FANCE, YTHDC2, PRRC2A, PIWIL4, PARK7, ERCC6L, COPS6, U2SURP, CHD8, CNNM3, TCN1, SMARCAL1, FKBP15, PBRM1, ZNF510, C17orf75, NBR1, ARMH3, TTC9C, TTI2, MTO1, KCTD1, CISD2, CHTF8, USP24, NUCKS1, CGB8, TRA2A, ZC3H18, NDUFAF3, TMEM43, BBX, HOMER1, SSB, CALML4, MLH3, CLK4, PRIM2, MRPL36, GEMIN5, HSPA8, C2CD4A, NFXL1, EIF2S3B, CCDC142, BCL11B, PPIL1, ZNF45, TLCD1, C2orf15, SPIN4, FIZ1, STIP1, EIF2AK3, MIER3, GSPT1, MTF1, ATP13A3, ANXA1, ENTREP3, RPRD1A, SAMD1, ZNF544, ZBED11, GTF3C4, OXSM, BYSL, LSM14B, CCDC71, ZNF654, TRAK2, ZNF48, XRCC1, INTS2, PARG, RAB28, PTRH2, DECR1, MTIF3, TECPR2, ABCF2, HMBS, POP5, NUDT4B, TIGD2, FZD4, GRHL2, P2RY11, ZFP62, SNAPIN, FGF18, XBP1, KCNRG, C2CD3, FOXO3B, RUFY1, STX6, COQ2, NOL8, DNAJC22, FBXO46, TRIM23, C11orf71, GID4, SP6, ZC3HAV1L, BAG1, BRD2, HEPH, TOP3A, HPF1, SCPEP1, SCYL3, CYP51A1, ZNF653, PYGO2, PDRG1, MATCAP2, C19orf44, METTL23, NIPBL, ZNF146, FLRT3, CPSF2, DNAAF2, FBXO30, ZNF232, SLC30A4, PLCB3, PAPSS1, MSH6, ZBTB1, MEIS2, CCDC14, GEMIN2, B3GNT9, L3MBTL2, IL10RB, LNX1, HDLBP, RUNDC1, RNASEH2A, RTL6, THYN1, NFE2L2, FRA10AC1, ZNF383, ZNF329, MDP1, SMU1, GINS1, NUDT17, GNE, UGT1A1, IGFL1, TVP23C-CDRT4, ZNF253, LYST, DROSHA, SERPINB6, H1-0, SIAE, TNIK, DLC1, NARS2, ABR, SH3TC1, ZNF41, RRAGA, SLC12A2, NAXE, IRF9, NEDD8, PPIL4, GDA, TSSK6, GABPB2, EPHA4, PCM1, H1-2, SF3B6, ID1, ASAP3, DYNC2I1, NAGK, VPS35, CTCF, LZTR1, GTF3A, NSD2, NF1, FIGNL1, TMED10, GON7, GSTO2, NUDT16, DHX34, ARPIN-AP3S2, ZNF569, LHPP, TOP2A, SAMD15, BBS7, PDGFRL, KCTD6, KIAA0232, YES1, BRD8, RAB3GAP2, RNF214, SF3A3, HDDC3, ZNF827, GALNT4, FBXL16, KAT6A, MIPEP, ECPAS, NUDCD3, ZDHHC6, CYP20A1, SUMO2, CHD3, SLF1, C11orf24, SNAP47, USP40, ZBTB41, RCBTB1, S100PBP, OTUD4, USF2, LRRC23, DCAF10, MYO15B, UGT8, TAF12, GPT2, RMI2, VPS41, HDGFL2, ZNF286A, DDX50, BAZ1B, ZNF222, PIK3R4, CSTF3, SNX29, BLOC1S4, UBAP2L, DOK1, RNF8, MIA2, TMED7-TICAM2, POLH, MOCS3, ARVCF, SBF2, BTN3A3, PIAS1, KMT2C, PRDX6, RPP38, PANK2, MARCHF3, LRRC41, CHCHD4, UBE2H, SLC39A14, BTBD2, CNOT1, ZNF775, SHISA5, RAB8B, PKP2, SPDL1, BMP2K, IFT43, SPCS2, ZNF793, FAM135A, UBL7, ARHGEF28, PPP1R37, TADA2A, CERS6, MORC2, CELF1, STX8, LIPF, TMED1, SNX6, MAVS, SEPTIN11, CCDC80, XPC, SLC2A10, THAP3, WDR89, ARRDC3, NDUFV2, MYO5C, USP7, CEP295, MOB3A, TST, PRKAR2A, TRIM36, ADPGK, CRYBG3, MRPS33, PIK3R1, UBE3C, ABRAXAS1, NUDCD1, TMEM216, RBM6, DYNLL1, TTI1, NDOR1, UBE2Q2, JPT2, DTYMK, ZNF497, UMPS, CREB3L4, PIAS4, SMIM11, RBMX, UBTD2, EXOSC2, ZFR, TGFBR2, WASHC3, NFE2L1, MBD5, CCDC121, PHF20L1, C2orf72, FLT3LG, MNAT1, FAHD1, SPRY1, MMP24, H2BC21, SWI5, ERG28, TMTC2, HIF1AN, KRI1, TRIM69, MFN1, GPD2, HARS2, HYPK, DNAJC6, RIN2, EHMT1, ANKHD1-EIF4EBP3, ZNF436, PYGB, DOCK1, SLBP, LRR1, NUAK2, NDUFV3, PRPSAP2, TRMT1, PLEKHA8, ALKBH1, CSTF1, SEC23B, EXOSC1, DAAM1, EPS15L1, SPCS1, RMND5B, PPM1K, CCP110, DHRS7B, METRN, MXD4, ZNF638, TBL2, OCEL1, TOP1, DZIP3, WRNIP1, ANG, ALDH7A1, PAM, TMEM65, SRF, DHRS7, TBX6, INVS, CTR9, HAUS3, CETN3, NSMCE1, METTL2B, SPECC1L, CCDC24, MTLN, IMPDH2, ZSCAN9, MED31, TMEM128, AP4S1, XRCC4, SLC4A7, PCNX1, MYO9A, NEK4, SNRPG, HELZ, CIAO1, TAF8, HTT, CALM3, NEDD1, TMEM139, SET, CDKAL1, BTN3A1, ZCCHC17, ZNF599, SELENOW, EXD2, NAGS, USE1, CEACAM1, UBA6, EGLN3, HINT2, KIF27, PEX11A, HNRNPA2B1, TMEM39A, DSP, SLTM, GALE, C9orf85, LYAR, BTN3A2, L2HGDH, CCHCR1, SBK1, LUC7L, MAF1, VPS13A, DCAF6, AMZ2, CYFIP1, PMS1, MAGI3, CRELD2, TBC1D14, NUP37, ANKRD17, SUMF2, HSPE1-MOB4, CDADC1, RPS6KB2, ZNF341, SKAP2, TMCC1, DMAC1, INTS5, DGKQ, EPHA10, NIT1, MTG2, NPAT, RPUSD3, TAF7, CDK2AP2, ATF2, NIPA2, SPTSSB, ZNF320, TIMM8B, PARP4, LAMP1, SIRT1, TSPAN5, TRA2B, GLRX, STAT5B, EMSY, ASAP2, UPF3B, ACTR3, SACS, REXO4, RUMY1, AARS1, PRKAR1A, GTF2I, RAB1A, FAM120C, ZNF75D, ELOVL7, UTP14A, G2E3, MYL9, ANKRD26, ZBTB5, KIFAP3, MTFR1L, HEATR5A, ENOSF1, TANC2, EXD3, RPA3, KIF20A, IFT140, MRPS17, XPO5, P4HA1, POFUT3, SETDB2, ABL2, MAP4K2, PARD6A, ASB3, MGAM2, ANP32A, ERCC4, RPL36AL, CBY1, HOXB13, MIS12, DAGLB, ZNF133, RABL2B, GSTCD, CLNS1A, VPS13B, CMC4, GGT1, OPN3, SASS6, SLC16A13, ATP8B3, PI4K2B, KDM5B, NDUFS1, LMNB2, COA8, CEP63, GFER, VKORC1, H4C15, ATP5ME, ATG7, GMPR2, HNRNPK, ZBED1, ACVR2B, RAB23, NEO1, SLC25A11, LMLN, CLTC, DNAJB2, MRFAP1L1, PPP2R2A, ZNF322, DPCD, C8orf76, TMCO6, ENC1, FLYWCH2, MCEE, CWF19L2, KNSTRN, PRKACB, WDR41, SIRAL1, GARIN5A, DTX3L, CLDN7, STRBP, NASP, GKAP1, UTP6, PSMD1, ZBTB49, ACTR1B, DERPC, C15orf61, ITGB1, FBH1, CEBPZ, GFM2, CYB5D1, SRSF6, ZC3H13, UHRF2, TARS1, RRAS, PLBD2, ZNF627, SLX4, HNRNPU, RRP8, CRNKL1, QDPR, KAT14, GNPAT, KAT2A, CEP78, RANBP10, SYNE4, BMP2, FARSA, TNS4, CLDND1, POT1, POLR2D, IFT46, PABPN1, CLIC3, ADSS2, MAP3K4, UQCRQ, NDUFA8, PDCD2L, RPP25L, STRADB, SOX12, TCFL5, PPP1R12B, CCDC61, MFAP1, KIF15, PTPRM, POLDIP3, AHR, ANKRD54, PYCR2, TIMM17B, ELP2, LIG3, NUCLEOLIN, PRKAB2, COQ8B, CRLF3, CACYBP, CLBA1, ACBD4, CSTPP1, ATXN7L1, FAM3C, EPOR, ALPK1, SMG7, ALMS1, KLHL12, CENPM, SPTLC3, ARHGEF12, UTP18, METTL8, RSBN1L, PLS3, PYCR3, TAF2, MANEAL, ACVR2A, ZNF584, PPP2R3B, CARD11, LNX2, PRXL2B, SPATA33, C6orf141, OGG1, DNAJC14, NOC4L, SLC4A8, AFG2A, MED20, NEK7, MTFR1, TAF6, FAM120A, HMGCR, CSNK1A1, MUTYH, TLCD3A, CEACAM5, GSDMB, STMN3, UBA7, NCAPD3, ARMCX6, TKFC, ZNF768, SURF1, ADGRA3, IFT22, SHQ1, REEP3, ATP8A1, USP47, LSM6, SCCPDH, ZNF771, KHDC4, VAPB, FAR1, ADAMTS13, ECI2, RUMY3, ZNF875, TERF2, QTRT1, STRADA, NGLY1, CDC50B, GCKR, JADE1, CEP19, VPS52, SLC29A2, PXYLP1, PSMC6, ALOX5, RNF114, CRCP, LGALS3, AP5M1, PCDHB12, SERTAD4, MIS18BP1, SWSAP1, HPS5, DLG1, LYSMD1, BTRC, NXN, WDR54, TRAPPC4, U2AF2, RIMOC1, NSUN6, CCT6A, PDE6D, TPT1, PTPN13, CCDC102A, TAOK1, MAMDC4, CRELD1, DYNLT2B, SDHAF3, NUP155, MRPS30, FCF1, MTUS1, TOX3, TXNDC5, RIOK1, CBLB, GABPA, ELP6, SKP2, TTL, PRDX2, PITPNM1, DHRSX, NUP62, RPL21, STEAP2, SLC27A3, NIF3L1, CLASP2, NUP43, RFT1, USP53, ZNF571, CCDC28B, YIPF2, ZKSCAN5, WDR25, TGFB1, FAM114A2, SRR, DAXX, SMN2, WBP1, ATXN7L3B, DDX56, CPOX, SNU13, C5orf34, OSBP, MTHFSD, VKORC1L1, ZNF3, AGO3, CSF1R, ARFGEF1, AHCTF1, NUS1, CYP2J2, SPATA7, ST7L, CROCC, MRE11, IMMP2L, BANP, ZNF485, ACSL3, MARK2, SRP68, PPP4R1, AASDHPPT, ARSK, JOSD2, CNOT3, SPINK1, ZBTB2, TRIR, DIPK1A, PCNX4, TTLL11, DNM2, PRPF4, CARM1, EFNB1, BRWD1, RAB10, EXOC4, FGFBP1, TTC4, LGALS4, ORC4, DCAF7, FLNC, NUP58, DFFA, NET1, ZNF226, FXR2, UBE4B, HNRNPF, TLN2, UBTF, IPO7, UGDH, BRCA1, VDR, RIC1, ZNF691, DARS2, PCDHGA6, MSMB, BLTP1, ILKAP, TMEM186, SNX27, H2AJ, LEO1, LRRC26, CHLSN, CDC42BPB, NOSTRIN, CSE1L, HNRNPLL, TMEM68, CYB5D2, ZC3HC1, PTPRO, AGTPBP1, PJA2, UHMK1, CYP2B6, CCDC66, THAP6, CFAP20, IFRD1, CCT4, NEK11, CCDC134, PWWP3A, S100A11, USP4, SNUPN, EID2, ZNF324B, EIF4ENIF1, SRFBP1, COA3, ZDHHC13, ZNF248, GTF2E2, HAUS4, CNOT10, EDEM3, RIC8B, KIF3A, FNDC3A, TNKS, SMYD3, POLR1D, RAD51C, MORF4L2, PMS2, YWHAE, GDAP1, LURAP1L, STIM2, ATAD2B, PCGF3, ANKRD9, MBIP, KDM6A, UPF1, CLK2, RSBN1, DNAJA3, HNF4G, PHF5A, ORC2, CUEDC2, NHEJ1, STEAP1, SAYSD1, MRPS11, ANKRD50, GYS1, ZSCAN26, NSD1, RBM7, METTL4, TRIM4, RXRB, PRUNE1, RGS12, RETSAT, SHANK2, UBE2G1, QNG1, TUBB4B, BMPR2, MRPS7, WDHD1, DENND4C, GRAMD4, DBR1, LRRC20, RWDD3, SNAPC3, BMP7, ENTPD6, COPS3, ZCCHC9, CDC73, SERPINB5, POLG, CEP68, EHMT2, FOXRED2, WDR6, MAX, DRG1, CRAT, NME6, ZNF227, FIRRM, TOGARAM1, KPNA2, GNPNAT1, FBXO8, SNAPC1, DNAAF3, APBB3, KIAA0586, METTL13, PCDHGA1, PTGR2, TRIM15, LMNB1, METAP1, ZNF37A, HOOK2, DTD2, NONO, C1R, SLF2, AMN1, MLLT1, ANAPC4, CFAP184, CD55, APEX1, CHD1, RBM48, TEX30, EGFR, PLEKHF1, UTP3, SLC35E2B, ANKRD27, ABLIM2, TRMT44, CPNE3, TAF15, PPP2R3A, CPAP, KGD4, ALG12, EXOC6, GLI4, CASP10, CYP2W1, LMBRD2, MUS81, PPP2R5E, ZNF230, TRABD2A, TRAPPC6A, ZBTB35, MRPL53, NEB, THOC6, AHSA1, EMC9, IFT27, NDC80, TPR, CADPS2, RCCD1, LYPLAL1, AGR2, SRBD1, P4HA2, ZCCHC8, APC, DALRD3, GTF2H5, MRPL24, TM2D2, RPS6KB1, SOD3, RBBP9, ZNF337, ZNF688, RCN3, MAST2, SLC26A1, GLE1, MPP7, DHFR2, ADM2, TIMM29, SLC7A2, RUMY2, H2AX, NOP14, PRPF38A, WAPL, EIF4E3, SAMD5, MTMR6, SMARCA5, BLOC1S5, DOCK7, PSIP1, FBXO34, ELAC1, SYMPK, IQCC, SIM2, DICER1, HNRNPA0, NAB1, ODAM, SLC25A38, NDUFAF2, ZNF567, DHRS4L2, PTRH1, TMEM141, GRWD1, POLD3, KHK, ICA1, SPATA13, DDTL, TRIM65, EML2, ZNF23, GOLGA4, XDH, ARSG, SRSF7, METTL2A, RAD23A, AASDH, NADK, UGT1A6, MSX2, MRPL19, SPATA6, ANXA4, PDCD11, IL17RA, PCSK6, ZNF670, CNDP2, MEN1, PANO1, FILIP1L, BCL2L14, DAD1, CCDC141, UBQLN4, ZNF554, XRRA1, PAAF1, APLF, POLR3D, MRPS28, MTRFR, DPM2, KLHDC9, NEURL4, NUP133, PPP1R21, EIF4A2, PCNT, ZNF112, KEAP1, ZNF765, THAP1, PRSS12, SF3B3, ZBTB17, THBS3, CCDC125, RASA1, RUVBL1, OST4, DSCC1, RNF167, COG8, CSTF2, PRMT6, MRM2, NXF1, MED4, ARFIP1, PPP2R5D, LARS1, EEF2KMT, DHPS, ZSCAN21, NSL1, PIGK, MIA, WDR24, NDE1, GEMIN4, APOL1, TSPAN13, LGR4, PRMT5, UBXN7, AUTS2, CPVL, IFIH1, BRD3OS, MARF1, ILF2, CEP290, ACTR10, NEMF, NLK, CSKMT, VAPA, SERF2, MIPOL1, DFFB, ZBTB45, RBX1, TMEM123, NFE2L3, ZNF672, RMND1, ZBTB7C, EIF3I, SGF29, SYTL2, MYNN, ZFHX3, GTF2H2, RNF144B, SCAPER, RNASE4, AKIP1, POGZ, BOD1L1, ZNF543, EIF4A1, CFAP298, ZFP90, EIF3A, TEFM, ABHD5, APAF1, HMOX2, CCDC191, RDH11, ZNF749, NFIX, POLQ, NLGN2, LYPD6, C9orf40, ZNF79, THAP8, FNTB, TARS2, CARD8, ZNF117, DCAF11, WDR7, HSPA2, FAM13A, TMEM230, IFI30, ZNF221, DNAJC4, B3GALT9, LPIN2, ELP5, GLB1, ICE1, CCDC127, EXOSC7, TMEM131L, KMT2A, HSP90AB1, MKKS, FANCG, MRPL17, MET, SERINC5, PIH1D1, NUDT16L1, NAT10, ZBTB8A, NTN4, ZNF763, RBSN, WDR27, NUP188, ZNF808, TCEAL8, CLPB, TMEM64, NPDC1, SIPA1, CFAP68, CBX1, THAP10, FAM161B, MCPH1, ZNF134, MPI, ZCWPW1, PHF3, ZNF888, CALD1, PAK2, PCDHB16, MTERF3, RPUSD2, ELMO2, EARS2, SLC5A1, HMMR, DCLRE1A, KSR1, LIN37, ZNF623, ZCCHC4, RNASEH2C, PACRGL, ZSCAN20, ANKEF1, EVI5L, TOR1B, HEMK2, SAC3D1, MRPS6, PLCB1, OARD1, GPER1, ZNF583, SLC26A6, CCDC117, MGAT3, HSPA4L, TIMM21, PSME2, TMEM107, LIMA1, MARCKSL1, FCHSD2, NUP88, IKZF2, DNAJC8, IFT56, SIRT5, RCBTB2, MLLT3, MARVELD3, IFT70A, MAP7D3, CD2AP, TIPIN, MSANTD4, CISD1, UAP1, RGL2, RASL11A, GDAP2, CPSF3, CDH17, CCDC18, WDR82, MAML1, RAVER2, NDUFB6, LOXL3, ZNF429, CNST, TNFRSF19, CXXC1, CENPS, RPL17-C18orf32, MRFAP1, BRWD3, SCLY, NRDC, ZNF235, GRPEL1, AFTPH, ZNF397, RGPD6, TTC17, STS, ORC5, TXNDC16, CMC1, PITPNC1, NDUFA2, SVIL, DNAH6, CSNK1G1, FANCC, CDX2, STK38L, ATRAID, NOS3, PRKCI, GOLGA1, MPV17, FZD6, C19orf53, RALGAPA1, EIF4E, PDLIM5, DCTN1, ASTE1, TM9SF1, SNX1, MACF1, C19orf73, LAMTOR2, IDUA, GMDS, ENKD1, RPAP2, CAMK2N2, IRF2, CCNB1, CCDC186, MVB12A, IPO4, TBC1D3D, TYMP, MRPL16, ARID4A, KAZALD1, PKN2, WDTC1, ZNF74, SEC62, BRF1, TLR4, NBEAL1, PKNOX1, FMNL2, KRCC1, TNFRSF25, KCNE3, H3-3B, EIF5B, GASK1B, WDFY3, STK17A, CPT2, MIA3, CETN2, PRPS2, IQGAP1, FSD1L, ARID4B, ZNF410, MUC13, RAD50, EPB41L2, SLC7A5, CHD7, YEATS2, CCDC137, GALNT1, KIAA0319L, INTS14, KIAA0753, ZNF790, DDAH1, TSPAN10, MED18, FGFRL1, RDM1, NUDC, PHF20, HTD2, ATP9B, ANXA10, TMEM218, MRPS27, MIB2, HRH1, PUS7, ZNF175, TDRD7, SDCCAG8, TRIM27, FASTK, STRN3, KIFBP, VIPAS39, TMEM87A, MFAP3, ENSA, TRMT112, ZNF148, ZNF585A, CEP41, EFCAB7, FBF1, SOS2, XPO7, CCDC170, APOE, ARFGAP2, FUT2, ERLN, MKRN3, MYO1B, SQLE, SACK1D, EED, PTMA, PMVK, GZF1, AKAP10, LTBP2, TGDS, LBX2, DNAJB6, ING1, GAB1, GPR39, TOMM70, CCDC90B, ST7, PLCH1, PACSIN3, JAG1, BEX3, GEMIN6, ST3GAL2, SH3YL1, SLC75A1, ZFX, H3-3A, CHD9, PHF11, CNFN, NME3, SKP1, UBE3A, CEP170, BRMS1L, MIOS, NOXA1, SNRNP40, NIPAL1, POGLUT1, PDCD7, ERLIN1, NBN, HECTD1, TSPAN8, PM20D2, CHCHD1, TRRAP, ZNF304, METTL25B, NISCH, RNF4, TSPAN31, ZNF830, HAX1, ABHD15, POLR3H, SMC4, TRUB1, CEP350, ADAMTS17, TSPAN12, CHMP4A, ZFYVE9, CTBP1, AUH, CTF1, PAN3, SMC1A, PEX11G, CERT1, HIPK2, METTL3, INTS3, RNF187, STAG2, ARPIN, MOB3B, DENND2B, SEZ6L2, SSTR1, GINS4, C11orf52, PFDN6, HMGN2, SMG8, ATXN3, METTL15, DCAF12, LAMB1, GTF2H4, MIMS2, MKS1, CDAN1, NIPA1, ENHO, ZMIZ1, SMIM14, SMC6, PAFAH2, CTNND1, ZNF17, PPOX, C5orf46, STAG1, HOOK1, AARS2, GPALPP1, LIN7C, TTLL5, ALDH3A2, PSME4, PSPH, CRACDL, SLC39A9, RIDA, TMEM97, ZNF527, GATM, ZNF586, WNT5B, UBR2, TET2, CEP97, SELENOH, MTMR4, ZFYVE28, NSF, DNAJC21, SLC46A1, CPT1A, HIRIP3, RSU1, GSDMD, CREB1, CINP, CSNK1G3, MFSD2A, DNAAF10, GNPTAB, PDS5A, MRPL50, TLE3, C5, FANCF, PTGER4, LRRC37A, LPAR6, TMEM14C, ZNF646, SCN1B, JAGN1, POGK, DEPDC1, MSH2, CFAP263, RIOX1, XPO1, GTF2F2, ESCO2, TBC1D3I, NFKB1, CTC1, HSD17B8, C14orf119, ZNF609, STX18, FAM220A, DDX52, ERBB2, CRIP2, TTC5, CPZ, SGCB, LRSAM1, MAP2K5, SAFB, REG4, AADAT, ACTR3B, RMI1, ATP9A, GMPPA, KANK2, IFT172, ERI2, WDR1, EVI5, DIPK1C, ATP11B, RUSF1, FXR1, RARS1, TTC1, TUT4, PCYOX1L, POLR3K, CCDC196, RNF2, IKBIP, DDX60, GCNT1, EFNA2, PARP1, RPS6KA1, NPW, CRACD, PCDHB9, ASXL2, FYTTD1, NKAPD1, TRAPPC8, MGMT, AXIN2, SEMA4F, SLC30A6, LONP2, NFIB, KPNB1, TMEM223, GOSR1, MTREX, ARL4A, RPL7L1, SGMS1, C1orf74, TMEM184A, BANF1, ABCD1, TEX264, NGRN, SPINK5, LETM1, ITPR2, TAMM41, XYLB, ENY2, TBCB, NUFIP1, CKAP5, COG4, ESRP1, GALK1, LARS2, ILDR1, RNF14, NAP1L4, ODF2, NDUFAF1, LCMT2, HEATR3, TACC1, VPS13C, PPP4R3A, DMTF1, KPTN, SMCHD1, RHOBTB1, ELOA, TC2N, MMUT, TRIQK, PPP3CA, RSF1, LMCD1, FAM53A, UQCC1, NUDT15, LENG9, DRAM1, POMGNT2, NMI, MRPL45, MGAT2, KRT81, LRFN3, PGAP4, CIAPIN1, ALDOB, TBC1D12, CEP104, ERV3-1, CYP4V2, SNX17, SUV39H2, SPTLC2, HS1BP3, AP4M1, PSMD4, DNAJB4, SUPT7L, SRSF3, NFU1, GANC, ANKFY1, BKGD, HCFC1R1, ZFAT, VPS37A, ZNF713, VTN, PHF14, SUPT16H, DBNL, PTGER2, SLX4IP, SRGAP2C, SLC9A7, ZNF502, USP21, FRRS1, POLR2I, RBM4B, ZNF747, CDK6, ZNF620, GAMT, DIP2A, SMG1, RELCH, NUDT18, ZNF619, NOLC1, TP53I3, ORAI3, ATG4C, ZNF404, PIGO, ACTN1, PDE4DIP, MTHFD1, ZNF565, ACER2, MAP3K5, ZNHIT6, FAM193A, SUB1, MYO1E, TOMM6, PLS1, BTF3L4, CHM, BCDIN3D, VPS72, MEX3D, CENPI, SAAL1, ZNF589, ITSN1, STPG1, PRR14L, CCDC34, DNAL4, AFAP1, TPST1, KDM1B, TMED8, TUBE1, SLC29A4, PROC, HOXC6, LYZ, PRKCG, ZBTB25, ZNF503, POLK, APPL1, RPS6KA2, EBAG9, PTPDC1, FANCD2, RBMXL1, CUL1, DOP1B, ZSWIM9, SSH2, FBXL5, KDELR2, CASP6, SUMF1, CDKL5, MTMR12, TTC33, RABGAP1, RGPD2, ADAT1, ROCK2, PPARA, VILL, MLH1, RALGAPB, BLMH, AIDA, MED1, TSPAN1, ERLIN2, HIKESHI, JMY, EIF2B2, SIX4, DPH5, ZNHIT2, BRD3, SMG9, MPLKIP, CZIB, CRTAP, RPA1, RETREG1, MRPL40, E2F8, TRIM13, JRKL, MRPL46, UCP2, ZNF189, SEMA5A, ZFP41, PRPF38B, LRRC31, NMRAL1, HEXIM1, SANBR, SS18L2, GIMAP2, TPM2, ADGRG6, MRPS10, MSL1, TMX1, CFAP36, ACYP1, ZWILCH, NKIRAS1, GBP6, SUCO, FTSJ3, CHSY1, MIX23, SPOP, UFSP1, NFS1, DLGAP5, PREB, TULP3, AKAP13, SPTY2D1, PRR3, UQCC2, RFXANK, DCAF5, TAPT1, GATB, GSS, COX15, TTYH2, BTBD7, IWS1, ZNF606, TRMT61B, CERK, NMNAT1, MACIR, ELMO3, ARMC8, UBFD1, WWC3, MST1R, RBM8A, PHYH, H4C14, NMRK1, KIF18A, XRCC3, ATP5PD, MUC17, MKLN1, SMCO4, COA4, PROSER1, BUD13, TMEM67, SYNJ2BP-COX16, MED28, ITM2B, HELQ, ADORA2B, TMEM203, YIF1A, ERLEC1, FSCN2, HSPE1, SCFD1, ABHD10, ARL13B, CAMK1, TMEM179B, ZNF184, DST, ZNF692, NR2F1, FOXO1, MRPL13, NEIL3, TMEM256, MEIS1, ELP1, N4BP1, C1GALT1, CEP164, ERP44, TASOR, NCOA4, HSCB, SCAI, SPAG9, BPHL, NARS1, FAM168A
Column: mbio.00655-22-s0003.xlsx-BART_T_vs_pc_T_2_ps-2_p_values_0_05

Paper: PMC9239068 (part 4 of 6)
